Paper: PMC12685885 (part 7 of 13)
Source: Rummagene, which extracts columns of genes from supplementary tables. Genes are given as human symbols even where the study used another organism, and not in the table's order.

Column: Table1.xlsx-Table_S9-Du_PanCancer_RERGL_high_SMC
Genes (532): ABCA5, ABHD2, ABR, ABTB1, ACTA2, ACTG2, ACYP1, ADAMTS1, ADCY5, ADIRF, AK1, AKAP1, AKAP6, ALCAM, ALDH2, AMIGO2, AMZ2, ANAPC15, ANAPC16, ANGPTL1, ANKRD29, ANKRD39, ANXA4, AOC3, APBB1, APLP2, APOOL, APPL1, ARHGEF10L, ARHGEF25, ARL2, ARPC1A, ASB13, ATOH8, ATP10A, ATP1A2, ATP2B4, ATP6V0A1, ATP6V1E1, ATPAF1, B3GALNT2, BCAM, BCAS3, BCL2L2, BEX4, BLVRB, BMERB1, BRSK2, BTG2, C11orf96, C12orf75, C1QTNF1, C1QTNF2, C22orf39, C3orf70, CABIN1, CABP1, CACNA1A, CACNA1C, CACNA1H, CAMK2G, CAMTA1, CAP2, CAPZA2, CARHSP1, CASC3, CASQ2, CAV2, CAVIN1, CAVIN3, CBX6, CBX7, CCDC107, CCDC3, CCNI, CD151, CD82, CD9, CDK18, CDKN2C, CDS2, CETN2, CFAP68, CFL2, CHLSN, CHMP4A, CHMP4B, CHMP4C, CHURC1, CIRBP, CKB, CKMT2, CLU, CNN1, COPRS, COQ7, COX14, COX17, COX20, COX5B, COX6C, COX7A1, COX7A2, COX7C, COXFA4, CPED1, CPT1A, CRBN, CRIM1, CRIP1, CRIP2, CRYAB, CSDC2, CSDE1, CSRP1, CSRP2, CTDSPL, CX3CL1, DACT3, DDIT4, DEPP1, DES, DEXI, DGKG, DHRS3, DIXDC1, DMPK, DNAJC19, DNAJC9, DOCK8, DPYSL3, DSTN, DTNA, ECH1, ECHDC2, ECI2, ECRG4, EDIL3, EFHD1, EHBP1L1, EIF3D, EIF4A2, EIF4B, EIF5B, ELN, ENAH, ENO2, ENTPD1, EPDR1, EPHB6, ESD, ETFRF1, ETS2, FADS3, FAM107B, FAM131A, FAM228B, FBXO32, FCMR, FDFT1, FGFR1, FHL1, FHL5, FILIP1, FKBP5, FLNA, FMC1, FRA10AC1, FRY, FXYD1, GADD45B, GADD45G, GLUL, GPBAR1, GPR20, GPRC5C, GPX3, GRIP2, GULP1, H1-2, H4C3, HABP4, HACD1, HADH, HAGH, HAND2, HCFC1R1, HEBP2, HMGB2, HMGN5, HRH2, HSDL2, HSPB2, HSPB6, HSPB7, HSPB8, HSPG2, ID1, ID2, IER2, IFT81, IGFBP5, IL6R, INPP5A, INS, IRAG1, IRF2BP2, ITGA3, ITGA7, ITGA8, ITIH3, ITIH5, ITPK1, JADE1, JPH2, JUNB, KANK2, KAT5, KCNA5, KCNAB1, KCNMA1, KCNMB1, KIAA0232, KIF13A, KIF1C, KLF10, KLF2, KLHL23, LAMA5, LARP1B, LBH, LCLAT1, LDAF1, LDB3, LDOC1, LGALSL, LIMS2, LMOD1, LPP, LRP10, LRRC10B, LSM5, LTA4H, LTBP1, LUC7L3, MACROD1, MAF1, MAOA, MAP3K13, MAP3K20, MAP3K7CL, MAP7D3, MAPRE2, MAST4, MAVS, MCAM, MEF2D, MFAP4, MFGE8, MGST2, MGST3, MICAL1, MKNK2, MKRN1, MOB2, MPDZ, MRGPRF, MRPL1, MRPL10, MRPL33, MRPL49, MRPS6, MSRB1, MSRB2, MSRB3, MT-ND1, MT-ND2, MT-ND4, MT1E, MT1M, MT1X, MT2A, MTFR1L, MTHFD2, MTHFD2L, MXI1, MYH11, MYL6, MYL9, MYLK, MYO1D, MYOCD, MYOM1, MYOZ1, N4BP2L1, NAA38, NDUFAF2, NDUFB7, NDUFB8, NDUFC1, NET1, NEXN, NFASC, NFIA, NFIB, NFIC, NFIX, NGF, NIBAN1, NINJ1, NIPSNAP2, NOL3, NPNT, NPY1R, NRGN, NRIP2, NT5C3B, NTF3, NTN4, NTRK2, NTRK3, NUDT4, NUPR1, OAT, OBSL1, ODC1, OR51E1, OSBPL9, PABIR1, PALLD, PARL, PBXIP1, PCBD1, PCSK7, PDE3A, PDE4DIP, PDHA1, PDK2, PDK4, PDLIM3, PDLIM5, PDLIM7, PERP, PGM2, PGM5, PHF1, PHLDA2, PHLDA3, PHLDB2, PHYH, PIGP, PIN1, PINK1, PIP4K2A, PIP5K1B, PLAAT3, PLAC9, PLEKHA3, PLEKHG3, PLN, PLP2, PLPBP, PLS3, PM20D2, PMVK, POLR2J3, PPDPF, PPM1L, PPP1CB, PPP1R12A, PPP1R12B, PPP1R12C, PPP1R14A, PPP1R16A, PPP1R3C, PPP2R5A, PRELP, PRMT9, PRNP, PTP4A3, PYGM, RAB20, RAB5B, RABGAP1, RABGAP1L, RAD23A, RAD51C, RAMP1, RANBP2, RASSF3, RBM24, RBPMS2, RCAN2, REEP1, RERGL, RGCC, RGS3, RHOB, RIMKLB, RNF150, ROCK1, RPL23A, RPL27A, RPL37A, RPL38, RPL39L, RPL7, RPL9, RPRD2, RPS10, RPS20, RPS25, RRAD, RRAS, RSBN1, RSL24D1, S100A4, S100A6, SBDS, SBSPON, SCOC, SELENOM, SERGEF, SERPINI1, SESN1, SGCA, SH3BGRL, SIPA1L1, SIPA1L2, SIVA1, SKAP2, SLC20A2, SLC25A4, SLC27A3, SLC38A1, SLC38A11, SLC7A2, SLC8A1, SLIT3, SLMAP, SMAD9, SMDT1, SMIM14, SMIM19, SMTN, SMYD4, SNCG, SNRNP25, SNRPN, SNTA1, SNX7, SOD3, SORBS1, SORBS2, SORT1, SOS1, SOX6, SPARCL1, SPEG, SPOP, SPRYD3, SRSF8, SSBP3, SSPN, STAT5B, SUN1, SUN2, SURF1, SUSD2, SUSD5, SVIL, SVIP, SYNE1, SYNGR2, SYNM, SYNPO, TACC2, TAGLN, TASP1, TBC1D1, TCEA3, TCEAL1, TGM2, THRA, THUMPD1, TMEM106C, TMEM181, TMEM38B, TMEM51, TMOD1, TNS1, TOB1, TOB2, TOMM7, TP53I11, TPD52L2, TPM2, TRIM47, TSC22D1, TSC22D3, TSPAN2, TSPAN8, TSPO, TTLL7, TUSC2, TWSG1, UBE2F, UGP2, UPF3A, UQCRB, USP2, UTRN, VAMP2, VEZF1, VMA22, VPS13D, WBP2, WFDC1, WFDC2, WTIP, XPA, YBX3, ZBTB16, ZC2HC1A, ZFAND1, ZFHX3, ZFYVE21, ZNF397, ZNF704, ZNF75A, ZNG1A, ZSCAN18

Column: Table1.xlsx-Table_S9-Du_PanCancer_RERGL_low_SMC
Genes (381): ABHD2, ABR, ABTB1, ACAN, ACKR3, ACO2, ACOT2, ACTA2, ACTB, ACTG2, ACTN1, ACTN4, ACYP1, ADAMTS10, ADAMTS9, ADAP2, ADCY3, ADCY5, ADGRA2, ADIRF, AJUBA, ALCAM, ANKRD29, AOC3, AP3M2, APLP2, ARHGAP17, ARHGEF2, ARHGEF25, ARPC1A, ARSJ, ASB13, ATP10A, ATP1A2, ATP1B2, ATP2A2, ATP2B4, ATP8B1, BBS7, BCAM, BCS1L, BMP1, C1QTNF1, C1QTNF2, C3orf70, C5orf24, CABIN1, CABP1, CACNA1H, CACNB2, CALHM2, CAMK2G, CAP2, CASQ2, CAV1, CAV2, CAVIN1, CAVIN3, CBR4, CBX6, CC2D2A, CCDC107, CCDC6, CCND1, CD151, CD9, CDH6, CDK18, CDK6, CETN2, CFAP68, CFL2, CHST3, CNN1, COBLL1, COL14A1, COL18A1, CORO1C, COXFA4, CRIM1, CRIP1, CRIP2, CRTC3, CRYZL1, CSPG4, CSRP1, CSRP2, CTNND1, DAAM2, DAB2IP, DACT3, DAG1, DCTN1, DENND5A, DGKG, DIXDC1, DMPK, DOCK8, DSTN, ECHDC2, EFCAB14, EFHD1, EGFL6, EHBP1L1, EHD2, ELN, ENAH, ENPEP, ENTPD1, EPS8L1, ESYT1, FAM107B, FAM168A, FAM219B, FAT1, FBLN2, FBXO32, FDFT1, FILIP1, FLII, FLNA, FN3KRP, FOXF1, FOXK1, FOXS1, FRMD4A, FRY, FZD4, GADD45GIP1, GPAT2, GPBAR1, GPC6, GPR20, GPR4, GPRC5C, GRIP2, HACD1, HADH, HCFC1R1, HEY2, HOXB2, HRH2, HSDL2, HSPB6, IAH1, IMMP1L, INF2, INHBA, INPP4B, INS, IRAG1, ISLR, ITGA3, ITGA7, ITGAV, JAG1, KANK2, KCNA5, KCNAB1, KCNMB1, KCNS3, KIRREL1, KLHDC8B, KLHL23, KLHL42, KNOP1, LAMA3, LAMA5, LAMC1, LASP1, LBH, LCLAT1, LDB3, LGALSL, LGI4, LIMS2, LINGO1, LMOD1, LPP, LRRC10B, LTBP1, LYSMD2, MAEA, MAF, MAGEF1, MAGI1, MAP1A, MAP3K20, MAP3K7CL, MAP7D3, MAPRE2, MCAM, MEF2C, MEF2D, MFGE8, MGAT5, MGLL, MGST2, MGST3, MICAL1, MLH3, MLST8, MOB2, MOB3B, MOCS1, MPRIP, MRGPRF, MRPL46, MRPL48, MRPS28, MRS2, MRTFB, MSRB1, MSRB3, MYH11, MYL6, MYL9, MYLK, MYO1E, MYO9B, MYOCD, MYOM1, NAB1, NACC2, NCKAP1, NDUFA7, NET1, NEURL1B, NFASC, NFATC4, NFIB, NGF, NIBAN1, NMRK1, NNT, NOL3, NOTCH3, NPEPL1, NPNT, NPY1R, NRIP2, NSUN5, NT5C3B, NT5DC1, NT5DC2, NTF3, NTN4, NTRK2, NUDT4, OAZ2, OGA, OLFML2A, OR51E1, OSBPL9, PALLD, PALM, PARD6G, PARM1, PBXIP1, PCDH1, PCGF5, PCSK7, PDE3A, PDGFB, PDLIM5, PDLIM7, PEAK1, PGF, PHLDA2, PHLDA3, PHLDB2, PI15, PLAC9, PLCE1, PLEC, PLEKHA2, PLEKHG3, PLN, PLS3, PMPCA, POLR2I, POPDC2, PPCS, PPFIBP2, PPM1L, PPP1R12B, PPP1R12C, PPP1R14A, PPP2R5A, PPP6R3, PRELP, PRMT2IP, PRPF8, PTK2, PTP4A3, PTPRK, RABGAP1, RASSF3, RASSF4, RBPMS2, RCAN2, RCSD1, RERGL, RGMA, RNF34, S100A3, S100A4, S100A6, SDC2, SELENOW, SEMA4B, SEMA5B, SEPTIN4, SERPINF1, SERPINI1, SGCA, SIPA1L2, SIRT6, SLC25A4, SLC38A11, SLC44A2, SLC6A9, SLC8A1, SLIT3, SLMAP, SMARCD3, SMOC2, SNRNP35, SNTA1, SOD3, SORBS1, SORBS2, SORT1, SPARCL1, SUSD2, SUSD5, SUSD6, SYNE1, SYNE2, SYNGR2, SYNPO, TACC2, TAGLN, TBC1D1, TBC1D2B, TBX2, THOC6, THRA, TMC6, TMEM131L, TMEM38B, TMEM74B, TNS1, TP53I11, TPM1, TPM2, TRAK1, TRIAP1, TRIM47, TSPO, TTC14, TTLL7, UQCC2, USP5, VANGL1, VCL, VMA12, VPS13D, VSIR, WDR1, WDR11, WDR6, WFDC1, WWP2, ZFHX3, ZFYVE21, ZMIZ1, ZNF189, ZNF397, ZNG1B, ZYX

Column: Table1.xlsx-Table_S9-Du_PanCancer_SERPINE1_PanPC
Genes (544): ABI1, ABL2, ACO1, ACOT9, ACOX1, ACSL4, ACTA2, ACTB, ACTG1, ACTG2, ACTN1, ACTN4, ACTR2, ADAM9, ADAMTS1, ADAMTS2, ADAMTS4, ADAMTS5, ADGRE5, ADGRF5, ADGRL3, AEBP2, AEN, AHNAK, AKAP12, AKIRIN2, ALDH1A1, ALDH1B1, ALDH7A1, AMOTL2, ANKRD28, ANXA1, ANXA2, AOC3, AOPEP, APOLD1, ARF4, ARHGAP15, ARHGAP24, ARID5B, ARL4A, ARMC8, ARSJ, ASAP1, ASPN, ATF3, ATP13A3, ATP2A2, AVPR1A, BAG2, BATF3, BCL2, BMP2, BRIX1, BST1, BTG3, BZW1, C1S, C1orf198, C1orf56, CALD1, CALHM5, CAPRIN1, CAV1, CAV2, CAVIN1, CAVIN2, CCDC117, CCDC126, CCDC50, CCDC80, CCDC82, CCL19, CCL2, CCL21, CCL8, CCN1, CCN2, CCNL2, CD36, CD44, CD59, CDC37L1, CDC42EP1, CDC42EP3, CDC42SE1, CDH13, CDK17, CEBPG, CERS6, CFH, CFL2, CFLAR, CHD1, CHN1, CITED2, CKS2, CLEC3B, CLIC4, CLIP1, CLSTN3, CLTB, CNN1, CNN2, CNN3, CNOT12, CNTN4, COL12A1, COL14A1, COL4A1, COL4A2, COL5A1, COL5A3, COMT, CORO1C, COTL1, CPEB4, CPSF2, CREB5, CRIM1, CSGALNACT1, CSNK1A1, CSRP1, CTSC, CWC22, CYFIP2, CYP7B1, DAAM1, DAB2IP, DAPK3, DCLK1, DDAH1, DDX21, DEGS1, DLC1, DMD, DNAAF9, DNAJB1, DNAJB4, DNAJB5, DNM1L, DPY19L2, DUSP1, DUSP14, DUSP3, DUSP6, EAF1, EBF2, ECRG4, EEF1G, EFEMP2, EGR1, EGR3, EMP1, ENAH, EP400, EPB41L2, EPS8, ERRFI1, ESAM, EXT1, F2R, FADS2, FAM114A1, FAT1, FBLN1, FBN1, FEM1C, FERMT2, FGD4, FGF13, FGF7, FHL1, FHL2, FHL5, FILIP1L, FLNA, FLNB, FMO3, FMOD, FOS, FOSB, FOSL1, FOSL2, FOXO3, FOXP1, FSTL1, FSTL3, G3BP1, GART, GATAD2A, GGT5, GLIPR1, GLIS3, GLS, GMFB, GNL2, GPC3, GPM6B, GRK5, GSPT1, GUCY1A2, H2AJ, HDAC7, HEG1, HEPH, HES1, HIPK2, HMCES, HMOX2, HSPA1A, HSPA1B, HSPA2, HSPB6, HSPH1, HTRA1, ID4, IFT43, IGF1R, IGFBP2, IL1RAP, IL32, IL6, IL6ST, INMT, INPP4B, IPO5, IPO7, IPO8, ITGA1, ITGA5, ITGB5, ITPRID2, JAG1, JCHAIN, JDP2, KCTD11, KCTD12, KIF13A, KLF6, KLHL42, KPNA1, KPNA2, KPNA3, KRT18, KRT8, LAMA4, LAMC1, LARP4, LASP1, LATS2, LBR, LGI4, LIMA1, LIMS2, LMCD1, LMNA, LMOD1, LONRF1, LOXL1, LOXL2, LPP, LRRC40, LRRC42, LRRC8C, LRRFIP1, LTBP4, LURAP1L, LUZP1, MACF1, MAML2, MAOA, MAP1B, MAP2, MAP2K1, MAP2K3, MAP2K4, MAP3K8, MAPK1, MAPK1IP1L, MBNL1, MBNL2, MCL1, MCU, MED14, MEX3C, MGRN1, MINDY2, MLF1, MLXIP, MMP19, MOB1A, MRGPRF, MRTFB, MSRB3, MT1F, MTCL2, MTMR6, MVD, MXRA7, MYADM, MYC, MYH9, MYL12A, MYL12B, MYLK, MYO10, MYOF, NAA50, NABP1, NCKAP5, NEDD9, NEURL1B, NEXN, NFATC1, NFATC2, NFIA, NID1, NID2, NIFK, NME2, NOLC1, NOP16, NPLOC4, NPTN, NR4A1, NR4A3, NTN4, NUAK1, NUP153, NUP160, OGFOD1, OLFML2B, OSMR, P3H2, PAG1, PAK2, PALLD, PANK3, PAPPA, PARM1, PARVA, PAWR, PDCL3, PDE1C, PDE4DIP, PDE5A, PDLIM1, PDLIM3, PDLIM5, PDLIM7, PEA15, PEAK1, PELI1, PER2, PFDN2, PFKFB3, PHF2, PHF6, PICALM, PIM1, PLAGL1, PLEKHG2, PLEKHH2, PLPP1, PLPPR4, PMP22, PNMA1, PPAN, PPME1, PPP1R12B, PPP1R14A, PPP1R15B, PPRC1, PPTC7, PRDM1, PROCR, PROS1, PRRX1, PTGER3, PTP4A1, PTP4A2, PTPN11, PTRH2, PXDC1, PYGL, RAB32, RAI14, RALGPS2, RAP2A, RAPH1, RARRES2, RBPJ, RBPMS, RCAN1, RCC1, RDH5, REM1, RFTN1, RHEB, RHOB, RHOBTB3, RIOK1, RIOK2, RMC1, RNASEK, RND3, RNF145, ROCK2, RP2, RPF2, RRN3, S100A10, SAMD4A, SASH1, SCAF4, SCAMP4, SDC2, SEC23A, SEC24D, SELENOS, SEMA5A, SEPTIN11, SEPTIN8, SERP1, SERPINE1, SERTAD2, SF3B4, SGMS2, SLAIN2, SLC1A5, SLC25A25, SLC2A3, SLC30A7, SLC37A3, SLC38A2, SLC7A2, SLC7A5, SLFN11, SLIT3, SLMAP, SMC6, SNAI2, SNTB2, SNX29, SOCS3, SORBS3, SPECC1, SPECC1L, SPRY1, SPRY2, SPTAN1, SPTY2D1, SRF, SRPX, STEAP4, STK17A, STK38L, STX12, SWAP70, SYNCRIP, SYNPO2, SYTL2, TACC1, TAGLN, TANC1, TCEAL4, TCEAL9, TCIM, TCP1, TEAD1, TENT4B, TES, TFB2M, TFF1, TFPI, TFRC, TGFB2, TGFB3, TGFBI, TGFBR1, THBD, THBS1, THY1, TIMM9, TIMP2, TIMP3, TM4SF1, TMEM119, TMEM176A, TMEM176B, TMF1, TMSB10, TMX3, TNC, TNFAIP3, TNFRSF12A, TPM1, TPM2, TPM4, TRAF4, TRAM2, TRAPPC5, TRIB1, TRNP1, TRPC6, TSC22D2, TSPAN4, TUBA1A, TUBA1B, TUBA1C, TUBB6, TXLNA, TXNRD1, UBA6, UBE2E2, UBR1, UCHL3, USP13, USP36, USP38, VCL, VGLL3, VMP1, VPS16, WAC, WBP11, WDR1, WDR26, WDR36, WEE1, WSB1, WSB2, XPOT, YAP1, YTHDF3, YWHAG, ZBTB21, ZC3H7A, ZFAND2A, ZFP36, ZMAT3, ZNF800, ZYX

Column: Table1.xlsx-Table_S9-Du_PanCancer_SFRP4_ECM-CAF
Genes (456): ABCA10, ABCA9, ABCC9, ABHD14A, ABLIM1, ACSL1, ACTA2, ACVR2A, ADAM12, ADAM33, ADAMTS16, ADAMTS2, ADGRD1, ADGRL1, ADK, ADRA2A, AEBP1, AHDC1, AHNAK2, AKR1C3, ALAD, ALDH18A1, ALDH1A1, ALDH1L2, AMDHD2, ANGPTL1, ANKIB1, ANKRD50, ANO6, ANOS1, AOX1, APBB2, AR, ARAP1, ARHGAP21, ASAP3, ASPN, ATL1, ATL3, ATXN1, AXIN2, B4GALT2, BCHE, BCL9L, BGN, BHLHE41, BNC2, BOC, BOK, BST1, C11orf24, C16orf89, C1QTNF3, C1QTNF6, C1R, C3, C7, CALCOCO1, CCDC159, CCDC80, CCN2, CCN3, CCN5, CD109, CD248, CD34, CD99, CD99L2, CDC14B, CDC42EP3, CDH11, CDIP1, CDK14, CDKN2A, CDON, CENPW, CERCAM, CFI, CGNL1, CHID1, CHPF, CHRDL1, CILP, CILP2, CLDN11, CLEC11A, CLIC3, CLU, CMTM4, CMTM8, CNN2, CNTN1, COG6, COL10A1, COL11A1, COL12A1, COL14A1, COL16A1, COL1A1, COL1A2, COL3A1, COL5A1, COL5A2, COL6A3, COL8A1, COL8A2, COLEC12, COMP, COPZ2, CPE, CPXM1, CPXM2, CPZ, CRABP2, CREB3L1, CRISPLD1, CST3, CTHRC1, CTIF, CTSH, CTSK, CXCL12, CYBRD1, CYP1B1, DAB2, DAG1, DAPK1, DCN, DDB2, DEPTOR, DHRS3, DIP2C, DOCK11, DOK5, DPEP1, DPYSL3, DRC11, ECM2, EEF2K, EEIG1, EFEMP1, EFNA5, EGFL6, ELN, EPDR1, EPHB2, EPHB3, EPS8L2, EVA1C, EXOC1, FADS2, FAM168A, FAM180A, FAM3C, FAP, FBLN1, FBLN2, FBN1, FGL2, FHOD3, FIBIN, FKBP14, FKBP9, FLRT2, FMO1, FNDC1, FOXO1, FOXP1, FOXP2, FRZB, FSTL1, FZD4, GALNT1, GALNT11, GALNT15, GALNT5, GARRE1, GAS1, GAS6, GASK1A, GATD1, GLI2, GLIS2, GLMP, GLT8D1, GLT8D2, GNPTAB, GOLM1, GOLM2, GPNMB, GPX7, GPX8, GRAMD2B, GRP, GSN, GXYLT2, HAND2, HBB, HCFC1R1, HEG1, HMCN1, HOXC10, HOXC6, HOXC8, HOXC9, HSD17B14, HSPA12A, HSPB6, HSPG2, HTR2B, HTRA1, IGF1, IGF2, IGFBP4, IGFBP7, INS, IRS2, ISLR, ISM1, ITGA11, ITGB5, ITGBL1, ITM2A, ITSN1, JCAD, KCNE4, KDELR3, KIAA0930, KIAA1217, KIF26B, KIRREL1, LAMA2, LAMB2, LAMP5, LEPR, LHFPL6, LIMA1, LMO7, LOX, LOXL1, LPIN2, LRP1, LRP5, LRP6, LRRC15, LRRC17, LTBP2, LTBP3, LUM, LXN, LY96, LZTR1, MAGED1, MAGI2, MAPK8IP3, MARVELD1, MATN3, MBNL2, MBP, MCUB, MDK, ME3, MEF2A, MEGF6, MEIS2, MEST, MFAP2, MFAP5, MGP, MICU1, MID1, MITF, MMP16, MMP2, MMP23B, MN1, MOXD1, MSRB3, MTMR11, MXRA5, MXRA8, MYH10, MYO1D, MYO1E, MYOF, NAGLU, NAV3, NBPF1, NEXN, NFATC4, NFIB, NFIX, NFYB, NGFR, NID2, NINJ2, NIPAL2, NISCH, NOTCH2, NOX4, NPC2, NRK, NT5DC2, NTRK2, OGN, OLFML2B, OLFML3, OMD, OSR1, P3H3, P4HA3, PALM, PAM, PBX1, PCOLCE, PCSK5, PDGFRL, PDLIM5, PDXK, PER3, PHETA2, PHYHIP, PI16, PIEZO2, PIK3R1, PKD2, PLA2R1, PLPP4, PLPPR2, PLS3, PLSCR4, PLXDC2, PLXNC1, PNPLA4, PODN, PODNL1, POGLUT2, PPIC, PREB, PRELP, PRICKLE1, PRKD1, PRRX1, PRSS23, PSAP, PTGER3, PTGFR, PTGFRN, PTGIS, PYCR1, RAC3, RARG, RARRES1, RASAL2, RASGRF2, RCN3, RERG, RGL1, RHOD, RNF144A, RNF207, RNF212, RNPC3, ROR1, ROR2, RPGRIP1L, RUNX1T1, SC5D, SCARA3, SCARF2, SCG2, SCRG1, SCUBE2, SDC1, SEMA3C, SEPTIN11, SERINC5, SERPINF1, SERTAD4, SESN3, SETBP1, SFRP1, SFRP2, SFRP4, SGMS2, SH3BP5, SH3D19, SH3PXD2B, SLC12A8, SLC38A10, SLC40A1, SLC6A6, SLC7A8, SLIT3, SMARCA2, SMCO4, SMOC2, SOCS5, SPARC, SPON1, SRPX, SSC5D, SSPN, STEAP2, STK17B, STK38, STT3B, STX7, SUGCT, SULF2, SULT1A1, SVEP1, TCN2, TENM3, TENM4, TGFB3, THBS1, THBS2, THBS3, THBS4, THY1, TIMP2, TMEM119, TMEM135, TMT1A, TNPO2, TP53BP1, TRAM2, TRIB2, TRO, TSHZ2, TTC3, UACA, UBE2D4, UBE2E2, UCHL1, UQCC5, USP53, VAT1, VCAN, VEGFB, VLDLR, VSNL1, WBP1L, WEE1, WT1, XG, ZFHX4, ZMAT3, ZNF423, ZNF521, ZNF668, ZNF704, ZNF827, ZNF83, ZYG11B

Column: Table1.xlsx-Table_S9-Du_PanCancer_SOX6_TrsFib
Genes (1031): A2M, AARSD1, ABCC4, ABHD16A, ABHD5, ABR, ACAP2, ACKR3, ACOT7, ACP5, ACSL3, ACSL4, ACTG2, ACVRL1, ACYP2, ADAM19, ADAMTS1, ADAMTS13, ADAMTS14, ADAMTS7, ADAMTS8, ADAMTS9, ADAMTSL1, ADGRE5, ADGRL3, ADGRL4, ADM, AFAP1L2, AFDN, AFF3, AFMID, AGAP1, AGAP3, AGR2, AGT, AHSA1, AKAP7, AKIP1, AKR1B1, AKR1C1, AKR7A2, ALAS1, ALCAM, ALDH1A3, ALDH2, ALKAL2, ALS2CL, AMD1, AMMECR1, AMPD3, ANGPT1, ANGPTL6, ANKRD35, ANKRD44, ANPEP, ANXA5, AOPEP, AP3M2, APLP2, APOD, APOL4, APP, AREG, ARF5, ARFGEF2, ARHGAP18, ARHGAP28, ARHGAP42, ARHGAP6, ARIH1, ARL13B, ARL4D, ARRDC2, ARSA, ASB3, ASCC3, ASL, ASXL1, ATE1, ATF3, ATOSA, ATP1B1, ATP2B1, ATP2C1, ATP6AP1, ATP6V0C, B2M, B4GALT5, B4GAT1, BAG3, BARX1, BAZ1A, BBLN, BCAP29, BCKDHA, BCL3, BDH2, BDKRB2, BDNF, BHLHE40, BLOC1S6, BMP2, BMP4, BMP5, BMP7, BRD2, BSCL2, BSG, BST2, BTBD3, BTG1, BTG2, BZW2, C11orf96, C11orf98, C18orf32, C1QL1, C1QTNF5, C1QTNF7, C1orf21, C2, C21orf91, C4A, C4B, C5orf24, C8orf88, CAB39, CALM1, CALR, CAMK1D, CAMK4, CAPN7, CARD16, CASK, CASP1, CAV1, CAV2, CAVIN2, CBX4, CCDC184, CCDC186, CCDC68, CCDC86, CCN2, CCND3, CCNL1, CD2AP, CD4, CD40, CD46, CD83, CD9, CDC37L1, CDC42EP2, CDC50A, CDH13, CDK2, CDK2AP2, CDKN1A, CDKN2AIP, CDS2, CEBPB, CEBPD, CEP85L, CERK, CFAP20, CH25H, CHCHD10, CHIC2, CHMP1B, CHORDC1, CHST1, CHST11, CHST2, CIB2, CIBAR1, CITED2, CLDND1, CLIP3, CLN8, CLSTN2, CMC2, CMIP, CMTM6, CNIH1, CNRIP1, CNST, CNTFR, COL13A1, COL27A1, COL4A5, COL4A6, COL9A1, COQ4, COX6A1, COXFA4, CPED1, CPM, CREB3L2, CREM, CRIP1, CRISPLD2, CRY1, CSF1, CSPG4, CSPP1, CSRNP1, CSTPP1, CTSC, CTTNBP2, CWC25, CXCL14, CXCR4, CYGB, CYP4V2, CYP51A1, CYS1, DAAM2, DAB2IP, DACH1, DACT1, DARS1, DAZAP2, DDHD1, DDX39B, DDX3X, DDX3Y, DDX5, DEDD2, DEFB1, DEGS1, DENND2B, DENND4A, DERL1, DESI2, DHRS4, DIAPH2, DIO2, DKK3, DLL1, DMD, DMKN, DNAJA1, DNAJA4, DNAJB1, DNAJB4, DNAJB6, DNALI1, DPH6, DPT, DRAM1, DRC8, DSE, DUSP1, DUSP14, DUSP2, DUSP5, DUSP6, DYNLT3, DYRK3, EBPL, ECE1, ECH1, ECHDC2, ECI1, ECM1, EDIL3, EDNRB, EEF1G, EFCC1, EFHD1, EGR1, EGR2, EGR3, EHD3, EIF1, EIF4A3, EIF5, ELF1, ELMOD2, EMC7, EMID1, EMILIN1, EML1, EML2, EMP2, ENHO, ENPP2, ENPP6, EPC1, EPN2, EPS8, ERBB2, ERCC6L2, ERGIC3, ERN1, ERVK3-1, ETS1, ETS2, EXOC2, EZR, F2R, F2RL2, F3, FAH, FAM13C, FAM171B, FAM20C, FAM24B, FAM89A, FARP1, FAT4, FBH1, FBN2, FBXO21, FDFT1, FGD4, FGF9, FGFR4, FGGY, FHIT, FHL1, FHL2, FILIP1L, FIP1L1, FMC1, FNDC3B, FOS, FOSB, FOSL1, FOXF1, FOXF2, FOXL1, FRY, FRZB, FST, G6PC3, GABARAP, GABARAPL1, GADD45B, GADD45G, GALNT18, GATM, GCLC, GCLM, GDE1, GDF11, GDF15, GDNF, GEM, GFRA1, GGT7, GJA1, GLA, GLCE, GLP2R, GLRX5, GLUD1, GMFG, GNA13, GNAI1, GNG10, GNG2, GPC1, GPC4, GPC6, GPHRA, GPR180, GPR63, GPR68, GPRC5C, GPS2, GPSM3, GRB2, GRK5, GRSF1, GSK3B, GSTM2, GTF2IRD2B, GUK1, GULP1, GUSB, H1-2, H2AC19, H2AC6, H2AX, H2AZ1, H3-3B, HAAO, HACD4, HAPLN1, HAPSTR1, HAS2, HBEGF, HDAC1, HDIP1, HERPUD1, HES1, HEXIM1, HGF, HHIP, HINT1, HIPK2, HIVEP3, HLA-A, HLA-B, HLA-C, HLA-F, HMG20A, HMGB1, HMGN2, HMGN4, HMGN5, HNRNPA2B1, HNRNPH3, HNRNPU, HOMER1, HOXA3, HOXA5, HOXB5, HPCAL1, HS3ST3B1, HSBP1L1, HSD17B2, HSP90AA1, HSP90AB1, HSP90B1, HSPA13, HSPA1A, HSPA1B, HSPA2, HSPA5, HSPA6, HSPA8, HSPB1, HSPD1, HSPE1, HSPH1, HTATIP2, HVCN1, ICAM1, ID1, ID3, IDI1, IER2, IER3, IER5, IER5L, IFITM1, IFRD1, IGDCC4, IGFBP5, IKBKG, IL18R1, IL1R1, IL33R, IL6R, IL7R, ING1, ING3, INPP5K, INSC, INSIG1, INTS6, IQCK, IRAG1, IRF1, IRF8, IRF9, ISG20, ISL1, ISOC1, ITGA10, ITGA2, ITGA5, ITGA8, ITM2C, ITPR1, ITPR2, ITPRIP, IVNS1ABP, JADE1, JAK1, JAK2, JCHAIN, JDP2, JUN, JUNB, JUND, JUP, KANSL2, KAT7, KBTBD7, KCNK17, KCTD9, KDM6B, KHDRBS3, KIF22, KIF9, KLF10, KLF11, KLF13, KLF2, KLF4, KLF5, KLF6, KLF9, KLHL18, KPNA2, KRAS, KREMEN1, KRT18, KRT8, LAMA4, LAMA5, LAMB1, LAMC1, LAMC3, LANCL2, LCP2, LDB2, LDHB, LDLR, LDLRAD4, LEF1, LEPROTL1, LGR4, LHFPL6, LIMCH1, LIMS1, LIPF, LMBR1, LMBRD1, LMNA, LOXL2, LRATD1, LRP4, LRRC42, LRRN4CL, LSP1, LTBP4, LUC7L, LY6H, LYPLA1, MACROH2A2, MAFF, MAMDC2, MAN1C1, MANBA, MAOA, MAP1LC3A, MAP1LC3B, MAP9, MAPK10, MAPRE1, MAPRE2, MAT2A, MAT2B, MCAM, MCC, MCL1, MCTP2, ME1, MED30, MFAP4, MFGE8, MGAT5, MGLL, MIDN, MLF1, MLLT10, MMD, MMP19, MOB1B, MOCS1, MPHOSPH6, MRPL38, MRPL52, MRPS24, MRPS6, MSC, MT-ATP8, MT-ND4L, MT-ND5, MT1A, MT1M, MTFR1L, MTG1, MUC12, MUC5AC, MYADM, MYC, MYCBP, NAA10, NAF1, NAPA, NASP, NBL1, NBPF26, NCALD, NCAM1, NCK2, NDST4, NDUFS7, NECTIN2, NEDD9, NEGR1, NFATC2, NFE2L2, NFKBIA, NFKBIB, NFKBIZ, NGRN, NHERF1, NID1, NINJ1, NLGN4X, NME2, NPTN, NQO1, NR4A1, NR4A2, NR4A3, NRG1, NSG1, NTF3, NUCLEOLIN, NUDT4, NXF1, NXT1, OAF, OAT, OBSCN, ODC1, OLFM1, OLFML3, OSBPL10, OSBPL1A, OSTF1, OSTM1, OTULINL, OVCA2, PAG1, PAM16, PAPPA, PARD3, PBXIP1, PCBP1, PCDH17, PCDH18, PCSK6, PCTP, PDCL, PDE1A, PDE1C, PDE4DIP, PDE7B, PDE8A, PDGFD, PDGFRA, PDIA6, PDK4, PDLIM1, PDPN, PDRG1, PDZD2, PDZRN3, PER1, PERP, PEX19, PGA3, PGC, PGM1, PGPEP1, PGS1, PHACTR2, PHLDA1, PHLDA2, PIGK, PIGS, PIK3R1, PIK3R3, PIM1, PIM3, PIP4P2, PITX1, PKIG, PLA2G4A, PLAT, PLAU, PLBD1, PLEKHA5, PLEKHG1, PLK2, PLPP1, PLSCR3, PMAIP1, PNP, PNRC1, POLA2, POLG2, POMZP3, PON2, PON3, POSTN, PPIA, PPIL1, PPM1D, PPP1CA, PPP1CC, PPP1R10, PPP1R14A, PPP1R15A, PPP1R15B, PPP1R2, PPP2CA, PPP5C, PPT1, PQBP1, PRDM1, PRDX2, PREX2, PRICKLE2, PRKAR2B, PRKG1, PROCR, PROM1, PRR16, PRR5, PRSS12, PSD3, PSMA5, PSMA6, PSMB10, PSME1, PTCH1, PTDSS1, PTGDR2, PTGER2, PTGER4, PTGS1, PTGS2, PTOV1, PTP4A3, PTPDC1, PTPN11, PTPN18, PTPN9, PTPRE, PTPRM, PTS, PXDN, PYCARD, RAB11B, RAB5C, RALGPS2, RAP1B, RASD1, RASL11A, RBBP4, RBBP6, RBBP7, RBM22, RBM4, RBM8A, RBP1, RBP4, RBPMS, RCAN2, RCL1, RCN2, RCSD1, RDH10, RECK, REL, RELB, RELL1, RFLNB, RFTN2, RFX2, RGS10, RGS17, RGS2, RHOB, RHOBTB3, RNASE4, RNASEK, RNASET2, RNF11, RNF138, RNFT1, RP2, RPL17, RPP21, RPS6KA2, RPS6KA5, RRAD, RSRC2, RSRP1, RTN2, RUNX1, S100A13, SALL1, SAMD14, SAP18, SARAF, SARNP, SAT1, SCAP, SCN4B, SCPEP1, SCUBE1, SCUBE2, SDC2, SDC4, SDHD, SDK1, SEC14L1, SELENOT, SEMA3A, SEMA4A, SEMA4D, SEMA5A, SEPHS2, SERP2, SERPINB1, SERPINB6, SERTAD1, SERTAD3, SESN1, SF3B4, SFPQ, SGCA, SGCB, SGCE, SGK1, SH3BP4, SHANK2, SHC1, SHROOM1, SIN3A, SIRPA, SIRT1, SKP1, SLC12A2, SLC1A5, SLC22A17, SLC23A2, SLC25A24, SLC25A25, SLC25A33, SLC25A44, SLC25A5, SLC2A3, SLC38A2, SLC44A3, SLC66A3, SLC7A7, SLC8A1, SLC9A9, SLITRK6, SMAP2, SMARCA5, SMDT1, SMIM3, SMOC1, SMPDL3A, SMYD4, SNAI1, SNRK, SNTB1, SOBP, SOCS3, SORT1, SOX5, SOX6, SOX9, SPATA20, SPON2, SPRY1, SPRY4, SPTSSA, SQOR, SQSTM1, SRSF3, SRSF7, SSBP2, SSRP1, ST3GAL1, ST7, STARD3NL, STAT3, STC1, STMN1, STOM, STXBP6, SYNGR2, SYNPO2, SYPL1, TAF1B, TAGLN2, TAPBP, TBC1D14, TBX2, TBX3, TBXAS1, TCEAL7, TCF21, TCF4, TCIM, TCP1, TCTN1, TENT5A, TES, TET2, TFF1, TFPI, TGDS, TGFB1I1, TGFBR2, THBD, THOC3, TIMM22, TIPARP, TLE4, TM4SF1, TM9SF1, TMED1, TMEM100, TMEM119, TMEM123, TMEM176A, TMEM176B, TMEM204, TMEM35B, TMOD3, TMX1, TNFAIP2, TNFAIP3, TNFRSF10D, TNIK, TNIP2, TOMM5, TOP1, TOR1B, TOX, TP53INP1, TPP2, TRA2A, TRA2B, TRAPPC2B, TRAPPC5, TRIB1, TRIM47, TRPA1, TRPV2, TSC22D1, TSC22D3, TSEN34, TSLP, TSPAN11, TSPAN12, TSPAN3, TSPAN33, TST, TUBA1A, TUBB2A, TUBB3, TUBB4B, TUSC3, TVP23B, TWSG1, TXNDC17, TXNL1, U2AF1, UBALD1, UBALD2, UBB, UBC, UBE2S, UBE2V1, UCK2, UNC5C, UNG, UQCRC1, USP10, USP12, USP13, USP33, USPL1, VASN, VBP1, VEGFA, VEZF1, VIPR2, VSIR, VSTM2A, VWA1, VWA5A, WARS1, WBP1, WDR27, WDR41, WDR54, WFDC1, WFS1, WLS, WNT4, WNT5A, WNT5B, XBP1, XTBD1, YBX3, YIPF1, YME1L1, YWHAZ, YY1AP1, ZBTB21, ZC3H12A, ZC3HAV1, ZDHHC14, ZEB1, ZFAND2A, ZFAND5, ZFP36, ZFP36L1, ZNF385A, ZNF580, ZNF821, ZNG1B, ZNG1E
